Paper: PMC11467563
Source: Rummagene, which extracts columns of genes from supplementary tables. Genes are given as human symbols even where the study used another organism, and not in the table's order.

Column: main.nxml-Table_8-Abbreviations
Genes (7): ICAM4, HP, C4B, SLC25A3, NDUFB6, HTT, TH
